Paper: PMC11382877
Source: Rummagene, which extracts columns of genes from supplementary tables. Genes are given as human symbols even where the study used another organism, and not in the table's order.

Column: jciinsight-9-171005-s060.xlsx-Fig_2G_and_Suppl_Fig_2-Unnamed_0
Genes (8): ATP2A2, KCNIP2, KCNJ2, MYH6, MYH7, MYL2, RYR2, SCN5A

Column: jciinsight-9-171005-s060.xlsx-Suppl_Fig_6A-Unnamed_0
Genes (5): FOLR1, FOLR2, FOLR3, SLC19A1, SLC46A1
